Paper: PMC8456780 (part 1 of 10)
Gene lists read by software from the paper's tables and supplementary files (Rummagene). Names were converted to human gene symbols, whatever the organism studied; row order is not kept.

Column: mmc6.xlsx-eFL_FL_vs_the_rest-Supplemental_Table_5_Differentially_expressed_genes_in_each_tissue_related_to_STAR_Methods_Quantification_and_Statistical_Analysis
Caption: were differentially expressed in each tissue when compared to all of the others (Figure S4C;**Table S5**)  Table S5. Differentially expressed genes in each tissue, related to STAR MethodsA complete list of significantly differential genes across tissues
Genes (172): AARS1, ANAPC13, ANGPT1, ANKRD46, ARMC6, ASB9, BCAT2, BET1, BOLA1, BPHL, BYSL, C14orf119, CAVIN2, CCDC51, CCDC86, CD164, CD200, CD33, CHCHD4, CHD7, CKB, CNRIP1, COQ3, COQ5, COTL1, CPT2, CSE1L, CSTF1, CTNNBL1, CXCL2, CYTL1, DCAF12, DDX56, DEPTOR, DHRS9, DNAJA3, DNMT3B, DOK1, DSCC1, ESAM, EXOSC3, EXOSC4, FADD, FADS2, FANCL, FAR2, FARSA, FASTKD4, FKBP4, GALE, GATA1, GATA2, GEMIN2, GEMIN6, GEMIN7, GFI1B, GMPR, GNAI1, GNG11, GOLM1, GOLPH3L, GOT1, HACD3, HBD, HEMGN, HMGA1, HMGA2, HMGCL, HPGD, HPGDS, HYAL2, HYAL3, ICAM4, IGF2BP1, IGF2BP3, IGFBP2, INKA1, INO80C, ISYNA1, JPT2, KCNK6, KCNN4, KEAP1, KLF1, KLRG1, KNSTRN, LACTB2, LRRC61, LXN, LYAR, MACROH2A2, MAGED2, MCM2, MDK, MEST, METTL13, MINPP1, MKKS, MLLT3, MRM2, MTERF3, MYC, MYH10, MYL4, NFE2, NIF3L1, NINJ2, NPM3, NR2C2AP, NRROS, NUP37, OAZ2, OBI1, PCTP, PDE6G, PDLIM7, POLR1G, PPIL1, PPP1R14A, PRCP, PSMB5, PTGS1, PYCR1, RALB, RARS1, RDX, RGS10, RGS18, RNF34, RPA2, RRP9, RRS1, SAE1, SCARF1, SERPINH1, SIGLEC10, SLA, SLC25A17, SLC27A2, SLC43A3, SLC5A6, SMG9, SNCA, SNX12, SPC25, STRADB, SUCLG2, SUSD3, SVOPL, TAL1, TBL2, TESPA1, TFR2, THEM6, TIE1, TIMP3, TIPE2, TMEM60, TMEM97, TNFSF10, TP53RK, TRAF2, UBL4A, UMPS, UNG, UQCC1, UQCC6, VPS72, WDR77, ZBTB16, ZC3HC1, ZNF385A

Column: mmc6.xlsx-FBM_vs_the_rest-Supplemental_Table_5_Differentially_expressed_genes_in_each_tissue_related_to_STAR_Methods_Quantification_and_Statistical_Analysis
Genes (106): ABHD3, ADAM17, ADGRE5, AHR, ANKRD28, ANXA1, ARL4A, ATF3, AZU1, BHLHE40, CCL3, CCL3L1, CCL4, CD24, CD69, CD79A, CD79B, CD83, CFD, CLC, CMTM8, CSRNP1, CXCL8, CXCR4, DLK1, DNAJB1, DUSP10, DUSP2, DUSP6, FOSB, GADD45B, GNG7, H2AC6, H2AC8, H2BC21, H2BC5, HEXIM1, HSPA1A, HSPA1B, ID1, ID2, ID3, IDS, IER3, IGLL1, IL2RG, IQGAP1, IRS2, JUNB, KLF10, KLF2, KLF4, KLF6, LMNA, LTB, MAP1LC3B, MAP9, MARCKS, MFAP4, MKNK2, MLF1, MPO, MS4A3, MYADM, MYLIP, NEU1, NFKB1, NINJ1, PHACTR1, PIM3, PLAUR, PLIN2, PLK3, PMAIP1, PPP1R15A, PPP1R15B, PRTN3, PTGER2, PTPRE, PTX3, RAB11FIP1, RASGEF1B, RGCC, RGS1, RGS2, RHOB, RNASE2, SELENOT, SERTAD1, SKIL, TAGAP, TIFA, TIPARP, TLE4, TMEM243, TNFAIP3, TNFRSF12A, TOB1, TRIB1, VPREB1, VPREB3, YPEL5, ZC3H12A, ZFAND2A, ZFP36L1, ZNF791

Column: mmc6.xlsx-PBM_vs_the_rest-Supplemental_Table_5_Differentially_expressed_genes_in_each_tissue_related_to_STAR_Methods_Quantification_and_Statistical_Analysis
Genes (438): AAK1, ABHD17A, ABLIM1, ADCK2, AFF1, AGFG1, AGPAT5, AGTPBP1, AGTRAP, AHNAK, AKNA, AKR1C3, AKT1, ALCAM, ALYREF, ANKRD13A, ANKRD13D, ANKRD44, ANXA5, ARFGEF1, ARHGAP22, ARID1B, ARL4C, ARMH1, ASAP1, ATM, ATP2B4, ATP8B4, AUTS2, AVEN, AVP, B3GALT6, BAHCC1, BCL11A, BCL2, BCL7C, BCR, BLNK, BLTP1, BLVRB, BOD1L1, BRD1, BRD7, BRI3, BRI3BP, BSPRY, BTBD2, C1orf21, C8orf82, CAMKK2, CAPNS1, CARS2, CASD1, CAST, CBX4, CCDC71L, CCNY, CD38, CD81, CDK13, CDK6, CDYL, CEBPA, CEBPD, CENPB, CEP192, CERK, CHD3, CIITA, CITED4, CLEC12A, CLPTM1L, CLTC, CLU, COPRS, CPLANE1, CPT1A, CREBZF, CRYBG1, CSNK1G2, CSNK2A2, CTDNEP1, CTDSPL, CTSG, CTSZ, CUX1, CYFIP2, DACH1, DAPP1, DBP, DDX17, DEAF1, DENND11, DIPK1B, DNAJC21, DNTT, DOCK11, DOCK8, DST, DUS1L, DUSP22, E2F1, ECI1, EIF3B, EIF4G3, ELANE, EMB, EMID1, EMILIN2, ENDOG, ENTR1, EPC2, EPHB6, EREG, ERG, ESYT2, ETV6, EXOSC6, FAM107B, FAM117A, FAM120A, FAM89B, FBRSL1, FCHSD2, FHL1, FKBP5, FLNA, FLNB, FLT3, FNDC3B, FRAT2, FRYL, GATAD1, GCNT1, GIT1, GLRX5, GLS, GNA12, GNAI2, GNAS, GOLGA3, GOLGA8B, GPSM2, GRK2, GRK6, GSK3A, GTPBP6, H1-3, H1-4, H1-5, HBB, HDGFL2, HEBP2, HERC5, HEXD, HLA-C, HLA-DQA1, HLA-DQB1, HLA-DRB5, HLA-F, HRAS, HTATIP2, IFI27L2, IGFBP7, IL17RA, IL18, IL6R, IMPA2, INTS1, IRAK1, IRF8, ITPR2, JUND, KDM1A, KIAA0930, KIAA2013, KLF13, KLF16, KLF9, KLHL5, KMT2A, KMT2B, KMT5A, KRT18, LAIR1, LAIR2, LARP4B, LCORL, LGALS1, LGALS3BP, LMO2, LNPEP, LPGAT1, LPP, LRRC75A, LY86, LYST, LYZ, MACF1, MAN1A1, MAP2K2, MAP3K4, MAP4, MAP4K4, MAPKAPK2, MARK2, MAZ, MBD2, MBD3, MBP, MDFIC, MED13L, MEF2D, METRNL, MFSD12, MGAT4B, MGLL, MGST1, MIB1, MLLT6, MLXIP, MOB1B, MPND, MPRIP, MSL1, MSRB2, MSRB3, MT-ATP6, MT-ATP8, MT-ND5, MT-ND6, MTURN, MXD4, MXI1, MYB, MYCBP2, MYO9B, MZB1, MZT2B, NAALADL1, NAIP, NCK2, NCOA1, NCOR2, NEDD4, NELFB, NF1, NFIA, NFIC, NFIL3, NFIX, NIBAN1, NIN, NPDC1, NPW, NSMCE3, NT5M, NUCB2, NUDT8, NUMA1, NUP214, OGT, ORAI1, OSBP, PACS1, PAG1, PARP4, PAWR, PAXBP1, PCNX1, PCNX4, PDCD7, PDE4B, PDE7A, PHC2, PHF7, PHKB, PIK3AP1, PIK3R1, PLAAT4, PLCB1, PLEKHM2, PLEKHO1, PLXDC2, PLXNC1, PLXND1, PPFIA1, PPP1R14B, PPP1R35, PPP2R5A, PPP6R1, PREX1, PRKCB, PRKX, PSMB8, PSMB9, PTEN, PTMS, PTPRA, PURA, QKI, R3HDM2, RAB32, RABGAP1, RABL6, RALGPS2, RBL1, RBM38, RETREG2, RFLNB, RFNG, RNASE2, RNF125, RNF169, RNF213, RNPC3, RNPEPL1, ROCK2, RPAP2, RRP36, RUFY1, RUFY3, RUNX2, SAMD1, SAMD9L, SAMHD1, SAP30, SATB1, SENP7, SERPINB8, SFT2D2, SH3GLB2, SIK3, SIPA1, SLC12A6, SLC25A28, SLC25A29, SLC2A4RG, SLC5A3, SLC66A2, SLFN11, SLK, SMAD4, SMAP2, SMARCD2, SMIM10, SMIM3, SOS1, SOS2, SOX12, SPG11, SPPL2B, STK11, STK17B, STK24, SUN2, SUZ12, SYK, TAF10, TAPT1, TARBP1, TASOR, TASOR2, TBC1D1, TBC1D10B, TCF3, TCF4, TFEC, TGFBRAP1, THADA, THAP12, THRA, TIMP2, TLE5, TLN1, TM9SF3, TMEM131, TMEM203, TMEM238, TMEM259, TMT1A, TNFSF13B, TNK2, TOP2B, TPD52, TRAF5, TRAPPC10, TRAPPC12, TRIM14, TRIM22, TRIM25, TRIM38, TRIM44, TRIM5, TRIM52, TRIM56, TRIM73, TRIOBP, TSPAN33, TSPO, TSR3, TST, TTC7A, TXNIP, TXNL4A, UBE2M, UBL3, UBN2, UBTF, URI1, USF2, USP7, UTRN, VAV3, VEGFB, VKORC1L1, VPS13C, XAF1, YBX3, YPEL3, ZBED3, ZBED4, ZBTB20, ZBTB7A, ZDHHC2, ZDHHC21, ZFPM1, ZFX, ZMIZ1, ZMYM4, ZNF37A, ZNF439, ZNF618, ZNF652, ZNF787, ZNF91, ZNRF1, ZNRF2

Column: mmc6.xlsx-ABM_vs_the_rest-Supplemental_Table_5_Differentially_expressed_genes_in_each_tissue_related_to_STAR_Methods_Quantification_and_Statistical_Analysis
Genes (375): ABHD17C, ABO, ACBD3, ACSM3, ADNP2, AGO4, AKAP8L, AKR1C3, AKT1, ALYREF, ANKHD1, ANKRD13A, ANKRD13D, ANXA2, AP1G1, AREG, ARHGAP21, ARID5A, ARL8A, ARMH1, ARMH3, ARRDC2, ARRDC3, ASXL1, ATAD2B, ATG14, ATMIN, ATP11B, ATP13A3, AVP, B4GALT1, BCL3, BCL6, BCL7C, BCR, BEX1, BEX2, BEX5, BHLHE40, BIRC3, BLTP3B, BOD1L1, BPNT2, BRD1, BRI3, BSPRY, C8orf82, C8orf88, C9orf72, CA2, CABLES1, CAST, CBX4, CCDC71L, CCNY, CD151, CD81, CDADC1, CDC42SE2, CDK17, CDKN2D, CDV3, CEBPB, CEBPD, CENPB, CFD, CHPT1, CHST11, CHSY1, CITED4, CLEC2B, CLU, COG3, CSGALNACT2, CSNK1E, CSNK2A2, CST7, CTSF, CTSG, CTU1, CYLD, CYTH1, DCTN4, DDIT4, DENND11, DHRS11, DMXL1, DNM2, DUS1L, DYNC1H1, DYNLL2, DYRK1A, E2F1, EHBP1L1, EIF4B, ELANE, EMID1, EMILIN2, ENPP4, EP300, EPC2, EREG, ERN1, ERO1A, EXOSC6, FAM76B, FBRS, FEM1B, FHIP2A, FHL1, FLNA, FMNL1, FNDC3B, FOSL2, FOXK2, FTH1, FURIN, GAB2, GADD45A, GALNT1, GLRX5, GLTP, GLUL, GNA12, GNA13, GNA15, GNAS, GOLGA8A, GPR27, GSK3A, GTF2IRD2, GTPBP6, GYPC, H1-10, H1-4, HAPSTR1, HAUS2, HAUS3, HBB, HDGFL3, HEBP2, HECTD4, HIVEP1, HLA-B, HLA-DQB1, HNRNPL, IER5, IFI27L2, IL18, INAFM2, INO80D, IRAK1, IRAK3, IRF2BP2, ITCH, JARID2, JDP2, JMY, JOSD1, JUND, KBTBD11, KCMF1, KDM3A, KLF13, KLF3, KLF9, KLHL24, KMT2B, KMT5A, KPNA4, LATS2, LRRC37B, LRRC75A, LYZ, MAFF, MAP2K2, MAP3K8, MAPKAPK2, MAZ, MBD2, MED12L, MED13, MED23, MED9, MEF2D, METRNL, MEX3C, MGAT4A, MGAT4B, MGLL, MOB1B, MPND, MPRIP, MSANTD3, MSRB3, MT-ATP8, MTURN, MXD1, MXD4, MXI1, MYO9B, N4BP2L1, NAALADL1, NAMPT, NBL1, NEDD4L, NFIA, NFIC, NFIL3, NFIX, NIBAN1, NPDC1, NR1D2, NT5M, NUP98, OGFRL1, OPTN, OSBP, OSGIN2, OSM, OTUD1, PBX3, PCDH9, PCIF1, PDE4D, PDXK, PDZD8, PELI1, PER1, PHACTR4, PHC2, PHC3, PHF12, PHTF1, PIK3IP1, PIK3R1, PKD1, PLAUR, PLEKHA3, PLEKHM2, PLXDC2, PNRC1, PPDPF, PPP1R14B, PPP2R2D, PRKAR2B, PROK2, PROSER2, PTBP2, PTMS, PTP4A2, PURB, QKI, R3HDM4, RAB11FIP2, RAB21, RANBP9, RAP2B, RB1CC1, RBM33, RBM34, RBM38, RC3H2, RELB, RELL1, RFLNB, RFNG, RICTOR, RIOK3, RLF, RNF103, RNF125, RNF130, RNF144B, RNF166, RNF169, RNF38, RYBP, S100A6, SAMD1, SAP30, SAT1, SEC14L1, SELENOO, SERAC1, SERPINE2, SETD7, SFPQ, SH3BP5, SH3GLB2, SIK3, SKI, SKIL, SLC15A4, SLC2A3, SLC2A4RG, SLC35D2, SLC66A2, SLC7A5, SLC9D1, SLCO3A1, SLK, SMIM3, SMOX, SNX9, SOCS3, SOD2, SOS2, SPOPL, SSX2IP, STAT3, STK17B, SUZ12, SYAP1, SYNJ2, TAF10, TAMALIN, TAPT1, TBC1D2B, TET2, TGFBRAP1, THAP12, THEMIS2, TIMP2, TLE3, TLK2, TMEM238, TP53INP1, TPD52, TRAPPC10, TRIM8, TRPS1, TSC22D3, TSPAN33, TSPO, TSPYL2, TSTD1, TTC21B, TUSC1, TXNIP, UBALD2, UBE2M, ULK4, USF2, USF3, USP12, USP46, USP6NL, USP7, UTY, VEGFB, VIM, VMP1, VTI1A, WASL, WHAMM, WWC3, YBX3, YES1, YPEL2, ZBED3, ZBTB21, ZBTB8A, ZCCHC2, ZDHHC2, ZFP36L2, ZFP91, ZNF12, ZNF219, ZNF254, ZNF395, ZNF598, ZNF639, ZNF787, ZRANB1

Column: mmc7.xlsx-cl1_eFL_vs_other_tissues-Supplemental_Table_6_Significantly_upregulated_genes_for_each_tissue_per_cluster_related_to_STAR_Methods_Quantification_and_Statistical_Analysis
Caption: is provided in Table S5, and tissue-specific genes per each cluster are included in **Table S6**  Table S6. Significantly upregulated genes for each tissue per cluster, related to STAR MethodsA list of differentially expressed genes that are upregulated in each tissue compared to the others for each cluster. Cluster 21 was excluded due to the low number of cells
Genes (138): ACAT1, ACTL6A, AIMP2, ARHGAP25, ARMC6, ATP6V1B2, C14orf119, CALCRL, CASP3, CASP8AP2, CCDC137, CCDC86, CD200, CD33, CD7, CDCA4, CDT1, CHD7, CHEK1, CIAPIN1, CPSF2, CPSF3, CPT2, CPVL, CSE1L, CSTF1, CTHRC1, CTPS1, DCAF12, DDX56, DHFR, DNAJA3, DPP3, EXOSC3, EXOSC4, FAM43A, FANCL, FAR2, FARSA, FASTKD4, FBLN1, FEN1, GART, GEMIN6, GFI1B, GIMAP6, GIMAP7, GINS2, GMNN, HACD3, HBA2, HBG2, HMGCL, HYAL2, IGF2BP1, IGF2BP3, IGFBP2, INKA1, INTS14, JPT2, KNOP1, LEO1, LMNB1, MACROH2A2, MCM2, MCM6, METAP1, METTL13, MFAP1, MIX23, MRM2, MRPL17, MRPL39, MT2A, MTAP, MTCH2, MTHFD1, MYC, MYCBP, MYO1F, NAT10, NEK6, NINJ2, NOC3L, NRROS, NSUN2, NUP37, NUP62, NUP93, OGFOD1, PCNA, PDLIM7, POLD3, POLR3K, PPAT, PPIF, PPIL1, PTAFR, PTGES2, PYCR1, RAMP2, RARS1, RFC4, RNF146, RNF34, RRM1, RRP9, RRS1, SAE1, SART3, SASH3, SDAD1, SIGLEC10, SLA, SLC29A1, SLC43A3, SMC6, SNRNP40, SUCLG2, SURF6, SUSD3, TIPE2, TMEM107, TMEM97, TPM2, TRAP1, TRH, UBE2T, UCHL1, UHRF1, UMPS, UNG, VAPB, WDR12, WDR3, WDR75, WDR77, ZBTB16

Column: mmc7.xlsx-cl1_FL_vs_other_tissues-Supplemental_Table_6_Significantly_upregulated_genes_for_each_tissue_per_cluster_related_to_STAR_Methods_Quantification_and_Statistical_Analysis
Genes (12): CXCL3, CXCL8, DLK1, DUSP10, H2AC8, H2BC5, HSPA1B, IPO11, IQGAP1, PTGS2, SDF2L1, TIPARP

Column: mmc7.xlsx-cl1_FBM_vs_other_tissues-Supplemental_Table_6_Significantly_upregulated_genes_for_each_tissue_per_cluster_related_to_STAR_Methods_Quantification_and_Statistical_Analysis
Genes (48): CD83, CDC42EP3, CDKN2D, CSRNP1, CXCL3, CXCL8, DPH3, EMP1, H2BC5, HES1, ID3, IER3, IGLL1, ING2, KDM6B, MAP2K3, MAP9, MARCKS, MIDEAS, MLF1, MPO, MYLIP, NEU1, NFKBIB, NINJ1, NR4A1, PLIN2, PLK3, PNMA1, PNP, PRR7, PRTN3, PTPRE, PTS, PTX3, RAB11FIP1, RASGEF1B, RELB, RGS1, S100A10, SERTAD1, SKIL, SLC25A33, STK17A, TAGAP, TIPARP, TNFRSF12A, TSC22D2

Column: mmc7.xlsx-cl1_PBM_vs_other_tissues-Supplemental_Table_6_Significantly_upregulated_genes_for_each_tissue_per_cluster_related_to_STAR_Methods_Quantification_and_Statistical_Analysis
Genes (150): ABHD17A, ABLIM1, ADGRG6, AFF1, AHNAK, AKR1C3, ALYREF, ANXA1, AREG, ARHGAP22, ATP1B1, ATP2B4, ATP8B4, BCL7C, BCR, BLVRB, BRI3, C1orf21, C3orf80, CASP8, CAST, CD109, CD81, CDK13, CHD3, CHPT1, CPT1A, CREBZF, CRHBP, CSNK1G2, CSNK2A2, CTDNEP1, CTDSPL, CTSF, CTSZ, CXCR4, DIPK1B, DPPA4, DST, DUS1L, ECI1, EIF3B, EIF4G3, EMB, EMID1, EPS15, EREG, ERG, EXOSC6, FAM117A, FAM89B, FLT3, GALNT1, GATAD1, GLS, GPSM2, GRK2, HDGFL2, HEXD, HSH2D, HTR1F, HUWE1, IFI27L2, IMPA2, KDM1A, LAIR2, LRRC75A, MAN1A1, MAP2K2, MAP4, MBD2, MBP, MCTP2, MED13L, MGLL, MPO, MT-ATP8, MT-ND6, MTURN, MXD4, MZB1, NDN, NFIC, NIN, NPDC1, NUMA1, OPTN, ORAI1, PAWR, PAXBP1, PCDH9, PDCD7, PDE4B, PHKB, PLCB1, PLEKHA3, PLEKHO1, PPP1R14B, PPP1R35, PRH1, PRKCB, PRKCH, PRKG2, PROM1, PRPF8, PTGER4, PTMS, PTPN11, PTPRA, PURA, R3HDM2, RABGAP1, RFLNB, S100A11, SAMD1, SAP30, SATB1, SIPA1, SLC40A1, SLK, SMAP2, SOD2, SPPL2B, STT3B, SUN2, SUZ12, TAF10, TESPA1, TGFBRAP1, THAP12, TNFSF13B, TNRC18, TRAF5, TRIM56, UBAC1, UBE2M, UBTF, USF2, VAV3, VEGFB, VPS13C, XAF1, YPEL3, ZBED3, ZBTB20, ZMYM4, ZNF37A, ZNF439, ZNF787, ZNRF1

Column: mmc7.xlsx-cl1_ABM_vs_other_tissues-Supplemental_Table_6_Significantly_upregulated_genes_for_each_tissue_per_cluster_related_to_STAR_Methods_Quantification_and_Statistical_Analysis
Genes (213): ACBD3, ADNP2, AHNAK, ALYREF, ANKRD13D, ANXA1, AREG, ARID5A, ARRDC2, ARRDC3, ASXL1, ATF3, BCL3, BCL7C, BCR, BEX1, BEX5, BHLHE40, BIRC2, BIRC3, BSPRY, BTG3, C1orf21, CABLES1, CALN1, CAST, CCNY, CD109, CD151, CD81, CDADC1, CDKN2D, CEBPB, CHPT1, CHST11, CLU, CNOT6L, CPPED1, CREBBP, CSGALNACT2, CSNK1E, CSNK2A2, CTDSPL, CTSF, CUL3, CXCR4, CYLD, DDIT4, DENND11, DST, DUS1L, DYNLL2, EMB, EMID1, EREG, EXOSC6, FAM76B, FHL1, FMNL1, FOSL2, FURIN, GALNT1, GINM1, GLTP, GNA12, GRK2, GTPBP6, HAPSTR1, HAUS2, HBB, HDGFL3, HNRNPL, IER5, IFI27L2, INAFM2, INO80, IRAK3, JMY, JOSD1, KAT6A, KCMF1, KLF13, KLF9, KLHL24, LITAF, LRRC37B, LRRC75A, MAP3K2, MAP3K8, MAPKAPK2, MBD2, MED13, MED13L, MEX3C, MGLL, MORC3, MPRIP, MT-ATP8, MTURN, MXD1, MXD4, MXI1, NAMPT, NBL1, NEDD4L, NFIC, NFIL3, NFKB1, NFKB2, NPDC1, NR1H2, NT5M, NUP98, OPTN, OSER1, OSGIN2, PCDH9, PCGF5, PCIF1, PDE4B, PDZD8, PER1, PHACTR4, PHC2, PHF1, PHTF1, PIK3IP1, PLEKHA3, PLEKHM2, PLEKHO1, PLXDC2, PPM1A, PPP1R14B, PPP1R35, PPP2R5C, PRKCH, PRNP, PTMS, PURB, QKI, R3HDM4, RAB21, RALGDS, RANBP2, RAP2B, RBM33, RC3H2, RELA, RELB, RFLNB, RICTOR, RIOK3, RIT1, RLF, RNF103, RNF125, RNF168, RNF19A, RRBP1, RYBP, SAMD1, SEC14L1, SIK3, SKI, SKIL, SLC2A3, SLC35D2, SLC39A8, SLC66A2, SMIM3, SNRK, SOCS3, SOD2, SPAG9, ST3GAL1, STK17A, SUN2, SUZ12, SYAP1, TAF10, TAMALIN, TAPT1, TBC1D15, TCEAL2, TET2, THAP12, THEMIS2, TLK2, TMEM167B, TMEM259, TMEM98, TSPYL2, TUSC1, UBALD2, UBE2H, UBE2M, UNK, USF2, USP12, USP7, UTY, VEGFB, WHAMM, YES1, ZBED3, ZBTB20, ZBTB21, ZFAND2A, ZFP91, ZNF254, ZNF331, ZNF639, ZNF787

Column: mmc7.xlsx-cl2_eFL_vs_other_tissues-Supplemental_Table_6_Significantly_upregulated_genes_for_each_tissue_per_cluster_related_to_STAR_Methods_Quantification_and_Statistical_Analysis
Genes (104): ACTL6A, ACY3, ADPRS, ANAPC13, ANGPT1, ARFRP1, ARMC6, ASH2L, ATP6V1B2, BET1, BIN1, BYSL, C14orf119, CACNA2D3, CASP8AP2, CCDC137, CCDC86, CCNB1, CD200, CD7, CEBPE, CHCHD4, CIAPIN1, CNP, CPT2, CSE1L, CSF1R, CTPS1, DDX56, DNAJA3, DNMT3A, DOK1, EXOSC3, FEN1, FHL3, GART, GATA2, GCHFR, GEMIN6, GEMIN7, GNPDA1, HBG2, HMGA2, HMGCL, IGF2BP1, IGF2BP3, INKA1, INTS14, JPT2, KEAP1, KLHL23, LIAS, LYPLAL1, MDK, METTL13, MFAP1, MIX23, MKRN2, MRM2, MRPL35, MRPL39, NEK6, NRROS, NUP42, NUP62, PPAN, PPIL1, PREP, PRKAB1, PRPSAP2, PRSS21, PYCR1, QPRT, RAB7B, RFC3, RGS18, RHEX, RHNO1, RPA1, RPP25L, RRP9, RRS1, SAE1, SDAD1, SDHAF1, SGO2, SLA, SLC25A19, SLC43A3, SORD, SPOP, SUSD3, TIPE2, TIPIN, TMEM156, TMEM60, TMEM97, UBE2T, UBL4A, UMPS, UNG, WDR77, ZBTB16, ZNF90

Column: mmc7.xlsx-cl2_FL_vs_other_tissues-Supplemental_Table_6_Significantly_upregulated_genes_for_each_tissue_per_cluster_related_to_STAR_Methods_Quantification_and_Statistical_Analysis
Genes (9): ARMC8, CXCL3, GATA2, GNG11, HPGDS, LXN, RAMP1, RHEX, RHOH

Column: mmc7.xlsx-cl2_FBM_vs_other_tissues-Supplemental_Table_6_Significantly_upregulated_genes_for_each_tissue_per_cluster_related_to_STAR_Methods_Quantification_and_Statistical_Analysis
Genes (35): ADAM17, AHR, C16orf54, CCL3, CCL3L1, CCL4, CD7, CD83, CLEC5A, CXCL8, DLK1, DPH3, DUSP10, DUSP2, H2AC6, H2AC8, HPGDS, HSPA1A, IL1B, KLF4, LMNA, NEU1, PTGER2, PTX3, RGS1, RGS2, RHOB, RHOH, SERTAD1, SLC25A33, STX11, TAGAP, TIPARP, TNFAIP3, TRIB1

Column: mmc7.xlsx-cl2_PBM_vs_other_tissues-Supplemental_Table_6_Significantly_upregulated_genes_for_each_tissue_per_cluster_related_to_STAR_Methods_Quantification_and_Statistical_Analysis
Genes (242): A1BG, AAK1, ABHD17A, AFF3, AGO1, AGO3, AGO4, AGPAT5, AGTPBP1, AKNA, AKT1, ALDH2, ANXA2, ANXA4, ANXA5, ARFGEF1, ARHGAP26, ASAP1, ATAD5, ATL3, ATM, ATP8B4, B4GALT5, BAHCC1, BAZ2B, BCL7C, BLTP2, BLVRA, BRI3BP, BTAF1, C8orf82, CAMKK2, CARS2, CAST, CBR1, CBX6, CD38, CEACAM4, CERK, CHAF1A, CHML, CISD3, CLDN10, CLEC12A, CLMB, CLPTM1L, CLU, CNTLN, COPRS, CPD, CPT1A, CRYBG1, CSNK1G2, CTSZ, DDX42, DEAF1, DIPK1B, DOCK11, DOCK5, DOCK8, DST, DTNBP1, DUS1L, ECI1, EDEM3, EEA1, EIF4G3, EMILIN2, ENDOG, EVA1B, EXOSC4, F13A1, FAM111A, FAM120A, FAM89B, FBRSL1, FCHSD2, FKBP5, FLT3, FNDC3B, FRAT2, FRYL, FUT4, GATAD1, GATD3, GNPTG, GRK6, GTPBP6, HDGFL2, HERC5, HGF, HLA-DQB1, HLA-DRB5, HLA-F, HOMER3, ICE1, IFI27L2, IGSF6, IL17RA, IL18, IL6R, IMPA2, IRF8, KIAA0930, KLF13, KMT2B, KMT5A, LAIR2, LARP4B, LCORL, LIMA1, LRRC75A, LTB4R, LY86, MAP4, MAP7, MAVS, MBD2, MBD3, MBP, MDN1, MFSD12, MGA, MGLL, MNDA, MPHOSPH9, MPND, MS4A6A, MSRB3, MT-ATP8, MT-ND6, MT1X, MTR, NAALADL1, NAIP, NELFB, NF1, NFIC, NIN, NOC3L, NPDC1, NT5DC2, NUDT8, NUMA1, NUP214, OGT, OTULINL, PARP4, PAWR, PAXBP1, PDCD7, PDE7A, PDXK, PHACTR2, PHKB, PIK3AP1, PLCB1, PLCB2, PLCG2, PLEKHO1, PLPPR3, PLXND1, POLD3, POU2F2, PPP1R35, PREX1, PRKAR2B, PRKCB, PRRG4, PSMB9, PSMG4, PTPN18, PTPRA, R3HDM2, RAB31, RABL6, RNF213, RNPEPL1, ROCK2, RPAP2, RPS6KA3, RRP36, RUFY1, SAMD1, SAMHD1, SAP30, SERPINB8, SIPA1, SLC25A29, SLC2A4RG, SLC44A1, SLC4A7, SLC66A2, SMAP2, SMARCD2, SPARC, SPECC1, SPPL2B, STAT6, SUN2, SYK, TAF10, TAOK1, TARBP1, TASOR, TASOR2, TBC1D1, TCEAL3, TFEC, TIMP2, TMEM203, TMT1A, TRAPPC10, TRIM14, TRIM38, TRIM56, TRIP11, TSR3, TST, UBN2, UBTF, UNC93B1, USF2, USP34, UTRN, VEGFB, VPS13A, VPS13C, VPS36, VPS53, ZBED1, ZBED3, ZBTB20, ZMAT1, ZMYM4, ZNF148, ZNF276, ZNF33A, ZNF37A, ZNF609, ZNF787, ZNRF1

Column: mmc7.xlsx-cl2_ABM_vs_other_tissues-Supplemental_Table_6_Significantly_upregulated_genes_for_each_tissue_per_cluster_related_to_STAR_Methods_Quantification_and_Statistical_Analysis
Genes (198): ABHD17C, ADNP2, AGFG1, AHCTF1, AKAP8L, AKT1, AP1G1, ARHGAP26, ARID5A, ARL8A, ARRDC3, ATAD2B, ATP13A3, B3GNT5, B4GALT1, BAK1, BCL3, BCL6, BCR, BEX2, BHLHE40, BLTP3B, BRD1, BTG2, CBX4, CBX6, CCNY, CDADC1, CDKN1B, CDKN2D, CHPT1, CHRNB1, CHSY1, CLEC2B, CLIP1, CLU, COG3, CREBBP, CSGALNACT2, CSNK1E, CSNK2A2, CTDP1, CYLD, CYTH1, DCTN4, DDIT3, DDIT4, DGKD, DSE, DYNC1LI2, DYNLL2, DYRK1A, EDEM1, EMID1, EP300, FAM76B, FAM91A1, FBRS, FHIP2A, FMNL1, FOSL2, FURIN, GAB2, GABARAP, GABPB1, GLTP, GNA13, HAPSTR1, HBB, HBEGF, HBP1, HDGFL3, HOXA10, ICOSLG, IER5, IFI27L2, IFITM3, IFNGR1, IL17RA, INO80D, JDP2, JOSD1, JUP, KCMF1, KDM3A, KLF9, KLHL24, LITAF, LRRC37B, LRRC75A, MAML3, MAN1A1, MBD2, MCTP2, MED13, MED23, MEF2D, METRNL, MEX3C, MGAT4A, MPND, MPRIP, MS4A6A, MXD1, MXD4, MYO9B, NFIL3, NFKBID, NPDC1, NUP98, OGFRL1, OSBP, OSGIN2, OSM, P2RY2, PARP8, PCIF1, PDE4B, PDE4D, PDXK, PDZD8, PER1, PHC2, PHF12, PIK3CG, PIM1, PLD1, PLEKHM2, PLEKHO1, PLPPR3, PLSCR1, PNPLA8, PPM1A, PRKAR2B, PRMT2IP, PRNP, PROK2, PROSER2, PTBP2, PTPN1, RAB21, RASSF2, RBM38, RC3H2, RELB, RELT, RESF1, RICTOR, RIN3, RIT1, RLF, RNF166, RYBP, SACS, SAP30, SEC14L1, SELENOO, SERPINE2, SH2B3, SLC2A3, SLC35E1, SLC66A2, SLC7A5, SLC9D1, SOCS3, SPARC, SPTAN1, SSH2, SYAP1, TAMALIN, TAPT1, THEMIS2, TLE3, TLK2, TMEM167B, TMEM170B, TMEM238, TMEM259, TNKS2, TRAPPC10, TRIM8, TTC7A, UPP1, USF3, USP12, USP36, USP7, UTY, VEGFB, VTI1A, WDR26, WHAMM, ZBTB43, ZDHHC20, ZFP91, ZNF598, ZNF787, ZRANB1

Column: mmc7.xlsx-cl3_eFL_vs_other_tissues-Supplemental_Table_6_Significantly_upregulated_genes_for_each_tissue_per_cluster_related_to_STAR_Methods_Quantification_and_Statistical_Analysis
Genes (80): AARS1, ALDH1B1, ANGPT1, ANGPT2, ASF1B, BEX1, BOD1, CACNA2D3, CCDC71, CCNA2, CD33, CDC6, CDCA5, CDK1, CIDEB, CRPPA, DCAF12, DNMT3B, DSCC1, DTL, EEF2KMT, FADD, FAR2, FLI1, FNTB, FOXJ1, FYB1, GOLM1, HBG2, HILPDA, HOXB4, HPDL, HPGD, IGF2BP1, IGF2BP3, IGFBP2, KCNK6, LIN28B, MACROH2A2, MCM10, MDK, MEIS2, MIPEP, MIX23, MT1X, MTARC1, MTERF3, NEFH, NIF3L1, NINJ2, NLK, NR2C2AP, OBI1, PAQR4, PECAM1, PHF23, PHGDH, PINLYP, PPM1H, PRAF2, PRSS21, RFC3, RGS18, RMI2, RNF146, RRM2, S100A11, SGO1, SLA, SLA2, SLC35B4, SPC25, STXBP6, SUSD3, TIE1, TIPE2, TMEM177, TNFSF10, TRIP13, UBE2C

Column: mmc7.xlsx-cl3_FL_vs_other_tissues-Supplemental_Table_6_Significantly_upregulated_genes_for_each_tissue_per_cluster_related_to_STAR_Methods_Quantification_and_Statistical_Analysis
Genes (14): CD69, CXCL8, DDIT3, DDIT4, DLK1, DNAJB9, DUSP10, DUSP2, GATD3, HMGCS1, INSIG1, LDLR, RGS2, TUBB6

Column: mmc7.xlsx-cl3_FBM_vs_other_tissues-Supplemental_Table_6_Significantly_upregulated_genes_for_each_tissue_per_cluster_related_to_STAR_Methods_Quantification_and_Statistical_Analysis
Genes (31): AHNAK, C16orf54, CD83, CSRNP1, CXCL3, CXCL8, DLK1, DUSP2, GADD45B, H2AC6, HEXIM1, HMGCS1, HSPA1B, ID2, KLF2, KLF4, MPO, NEU1, NINJ1, PRTN3, RGCC, RGS1, RGS2, RHOB, S100A10, SERTAD1, SKIL, TIPARP, TMEM67, TNFRSF12A, ZFAND2A

Column: mmc7.xlsx-cl3_PBM_vs_other_tissues-Supplemental_Table_6_Significantly_upregulated_genes_for_each_tissue_per_cluster_related_to_STAR_Methods_Quantification_and_Statistical_Analysis
Genes (284): ABCB10, ABCC1, ABO, ADD2, ADGRG1, AFF1, AGFG1, AGL, AGPAT3, AGTRAP, AHSP, AIG1, AKR1C1, AKR1C3, AKT1, ANK1, ANKIB1, ANKRD9, ARFGEF1, ARHGAP18, ARHGAP21, ARHGAP22, ARHGEF12, ASAP1, ATF7IP, ATM, ATP13A3, ATP9B, B3GALT6, B4GALT2, BLTP1, BRD1, BSPRY, BTBD2, C11orf68, C3orf80, C9orf40, CA1, CABIN1, CAPN7, CAPRIN2, CARD16, CASP8, CAVIN1, CCDC71L, CD151, CD36, CD38, CD40LG, CDK19, CDYL, CEP192, CLPTM1L, COCH, CR1, CSF1, CSNK2A2, CTDSPL, CTSH, CTSL, CTSZ, CTU1, DBP, DDHD1, DDI2, DEXI, DHRS11, DIPK1B, EHBP1L1, EIF4G3, EMILIN2, ENG, ENTR1, EPC2, FAM124B, FAM13A, FAM89A, FAM89B, FBH1, FBRSL1, FBXL20, FCHSD2, FN3K, FNDC10, FRAT1, FRAT2, GALNT10, GALNT6, GCLC, GCNT1, GDF11, GLCCI1, GNA12, GOLGA8B, GPSM2, GRTP1, GSK3A, HAGH, HAGHL, HAUS3, HBB, HBQ1, HECTD4, HEXD, HGSNAT, HOMER2, HOOK1, HTR1F, IFI35, IL18, IMPA2, INO80D, ITPR2, KCTD3, KDM3B, KIF13A, KIZ, KLF11, KLF13, KLF16, KLF9, KLHL5, KMT2B, KMT5A, LCA5, LPGAT1, LPIN2, LRFN4, LRRC75A, LSM14B, MAP3K4, MAP3K5, MBD2, MBP, MBTD1, MCTP2, MGAT4B, MGLL, MIB1, MICAL3, MLLT6, MOGS, MPND, MPO, MRGBP, MSRB3, MT-ATP8, MTURN, MXI1, NADK2, NCOA1, NCOR2, NECAB1, NEDD4, NELFB, NFIA, NFIC, NFIX, NIBAN1, NIN, NR2F6, NSMCE3, NUMA1, OGT, OSBP, P2RX5, PARP14, PARP4, PCNX4, PDIK1L, PEX1, PHC2, PHF7, PIR, PKLR, PLA2G12A, PLAAT4, PLEKHM2, PLXDC2, PML, PMP22, PPFIA1, PRH1, PRKAG2, PTGR3, PTPN12, PURA, PURB, R3HDM2, RABGAP1L, RALGPS2, RANBP10, RBM38, RBM43, RFNG, RFX7, RNF169, RNPEPL1, ROCK2, RRAGD, RRP36, RUFY3, RYK, RYR3, SAMD9, SCAI, SCPEP1, SENP7, SGPP1, SH3GLB2, SIK3, SLC12A6, SLC25A28, SLC25A42, SLC26A2, SLC2A4RG, SLC35D2, SLC5A3, SLC66A2, SLFN11, SMAD4, SOS1, SOS2, SOX12, SPECC1, SPTA1, SPTBN2, SRBD1, SRRD, ST3GAL1, ST8SIA6, STK11, STRN, STX17, TANC2, TARBP1, TBC1D10B, TERF2, TEX9, TGFBRAP1, THADA, THAP12, TMEM131, TMEM156, TMEM203, TMEM238, TMOD1, TMT1A, TNFSF13B, TP53INP1, TPD52, TRAPPC10, TRAPPC12, TRIM5, TRIOBP, TTC39C, TUSC1, UBN2, UGGT1, USP7, UTRN, VAV3, VEGFB, VKORC1L1, VPS13C, WEE1, XAF1, YPEL3, ZBED4, ZBTB20, ZBTB7A, ZDHHC2, ZFPM1, ZMYM4, ZMYND19, ZNF33B, ZNF385D, ZNF439, ZNF507, ZNF652, ZNF708, ZNF787, ZNRF1, ZNRF2

Column: mmc7.xlsx-cl3_ABM_vs_other_tissues-Supplemental_Table_6_Significantly_upregulated_genes_for_each_tissue_per_cluster_related_to_STAR_Methods_Quantification_and_Statistical_Analysis
Genes (391): ABO, ACADS, ACBD5, ACOT2, ADD2, ADNP2, AFF1, AGO1, AGPAT3, AHSP, AKR1C1, AKR1C3, AKT1, AMFR, ANK1, ANKHD1, ANKRD13A, ANKRD13D, ANKRD50, ANKRD9, ANXA2, AP1G1, APC, AREG, ARHGAP21, ARHGEF12, ARID5A, ARL8A, ARMH3, ARRDC3, ASXL1, ATAD2B, ATG14, ATMIN, ATOSA, ATP11B, ATP13A3, B3GALNT2, BACH1, BBC3, BLTP3B, BPNT2, BRAP, BRD1, BSPRY, BTBD3, BTBD6, BTG2, C17orf58, CA1, CA2, CALHM6, CAPRIN2, CARM1, CAVIN1, CCDC186, CCDC71L, CCNY, CD151, CD36, CD40LG, CDADC1, CDC14A, CDH1, CDK17, CDKN1B, CDKN2C, CENPB, CLEC2B, CLIC2, CNNM2, CNST, COG3, CREBBP, CREBRF, CRTC3, CSNK1E, CSNK2A2, CTSF, CTU1, CYLD, DCTN4, DDHD2, DDI2, DDX51, DHRS11, DMXL1, DNM2, DSTYK, DYNLL2, DYRK2, EDRF1, EHBP1L1, EIF5AL1, ELK4, EP300, EPC2, ERN1, FAM117B, FAM124B, FAM13A, FAM76B, FAM91A1, FBRS, FBRSL1, FBXL3, FBXO3, FBXO33, FBXO34, FBXO45, FEM1B, FHIP2A, FMNL1, FN3K, FNDC10, FOXJ3, FOXK2, FRAT1, FURIN, GAB1, GADD45G, GALNT10, GBP4, GCLC, GNA12, GNG2, GPR27, GRAMD4, GRTP1, GTF2IRD2, GTF3C4, H2BC15, HAPSTR1, HAUS3, HAUS4, HBA1, HBB, HBQ1, HECTD4, HES6, HINT3, HIP1, HOMER2, HOXA10, HTT, IER5, IFIT3, IFITM3, IL18, ILRUN, INF2, INO80, INO80D, ITCH, JMY, JOSD1, KBTBD2, KCMF1, KDM2A, KDM3A, KDM4C, KDM5D, KIAA0232, KLF13, KLF16, KLF9, KLHDC10, KLHL24, KLHL36, KMT2B, KMT5A, LCA5, LRRC37B, LRRC75A, LRRC8A, LSM14B, MAP3K8, MAPKAPK2, MATCAP2, MBD2, MED13, MED23, MED9, METTL14, MEX3C, MGAT4B, MOB1B, MPND, MPRIP, MSANTD3, MSRB3, MT-ATP8, MTA2, MXD1, MXI1, MYCT1, MYSM1, NADK2, NBL1, NBR1, NECAB1, NECAP1, NECTIN1, NEDD4, NEDD4L, NELFB, NFAT5, NFIA, NFIC, NFIX, NINJ1, NMU, NR1D2, NSMCE3, NSUN3, NUMA1, OGFRL1, OPTN, OSBP, OSGIN2, OTULIN, P2RY1, PABIR1, PARP14, PBX3, PCIF1, PDIK1L, PER1, PGAM5, PHC2, PHC3, PHF12, PHTF1, PHTF2, PIK3CA, PIK3IP1, PIR, PKLR, PLAAT4, PLEKHF2, PLEKHM2, PLXDC2, PPP2R5A, PRKAA1, PRKAB2, PROK2, PROSER2, PSTK, PTAR1, PTBP2, PURB, PYGL, PYROXD1, RAB11FIP2, RAB21, RANBP10, RANBP9, RBM34, RBM48, RC3H2, RELB, RFNG, RLF, RNF103, RNF125, RNF169, RNF19A, RNF38, RNPEPL1, RPRD1B, RUFY3, RYR3, SAV1, SCAF8, SCARB2, SCPEP1, SDE2, SEC14L2, SECISBP2L, SELENBP1, SELENOI, SELENOP, SERINC1, SERTAD2, SESN1, SESN3, SETD1A, SFT2D2, SGPP1, SH3GLB2, SIAH1, SIK3, SKIL, SLC10A4, SLC2A4RG, SLC35D2, SLC5A3, SLC66A2, SLC9D1, SMAD3, SMIM3, SNRK, SNX9, SOS2, SOX12, SPOPL, SPTA1, SPTBN2, SSH2, SSX2IP, ST6GALNAC1, STK11, STK17B, STK24, STRN, TAB2, TAB3, TANC2, TAPT1, TET2, TFPI, TGFBRAP1, THAP12, THEMIS2, TIMM23B, TLK2, TMEM238, TMOD1, TNFSF13B, TP53BP2, TP53INP1, TPD52, TPRG1L, TRAPPC10, TRIM38, TRIM8, TSPAN17, TSPYL2, TSPYL4, TTC21B, TTC39C, TUBB2A, TUSC1, UBE2H, UBN2, UBXN7, UIMC1, UNK, USF3, USP12, USP38, USP46, USP6NL, USP7, UTY, VCPIP1, VEGFB, VTI1A, WDR26, WHAMM, WWC3, XAF1, YOD1, YPEL2, YPEL3, ZBED3, ZBED4, ZBTB7A, ZBTB8A, ZCCHC2, ZDHHC2, ZFP91, ZNF12, ZNF136, ZNF160, ZNF217, ZNF254, ZNF273, ZNF35, ZNF350, ZNF395, ZNF507, ZNF555, ZNF598, ZNF708, ZNF787, ZNF791, ZNF8, ZNF83, ZRANB1, ZSCAN2

Column: mmc7.xlsx-cl4_eFL_vs_other_tissues-Supplemental_Table_6_Significantly_upregulated_genes_for_each_tissue_per_cluster_related_to_STAR_Methods_Quantification_and_Statistical_Analysis
Genes (169): AARS1, ALDH1B1, ANKLE1, APEX2, ARHGAP18, ARHGAP6, ASL, BAMBI, BARD1, BPHL, BRCA1, BTBD10, BYSL, C11orf21, C14orf119, CASP8AP2, CCDC51, CCNB1, CDC27, CDC45, CDC6, CDCA4, CHCHD4, CHD7, CLSPN, COA7, CPT2, CSE1L, CSTF1, CTPS1, CTSZ, CYB5A, DAB2, DCAF12, DHRS9, DLC1, DNAJA3, DNMT3B, DOK1, DOK2, DSCC1, DSN1, DTL, EED, EEF2KMT, ELOVL6, EMILIN1, EXOSC2, EXOSC3, FADD, FADS2, FAIM, FANCG, FANCL, FAR2, FEN1, FNTB, FUT8, GALE, GEMIN6, GEMIN7, GFI1B, GJA4, GOLM1, GP9, HBG2, HILPDA, HK1, HPDL, HPGD, HYAL2, IGF2BP1, IGF2BP3, IGFBP2, INKA1, INTS14, JPT2, KCNH2, KCNK6, LIN28B, LRR1, LTBP1, MACIR, MACROH2A2, MCM10, MCMBP, MED11, MEIS2, METAP1, MFAP1, MIX23, MPIG6B, MRM2, MRPL17, MRPL39, MSRB1, MT1X, MTAP, MTERF3, MTLN, MTRFR, MYL4, NDN, NEK6, NIF3L1, NINJ2, NR2C2AP, NRROS, NUP62, OBI1, OGFOD1, ORC6, PAAF1, PAQR4, PDLIM5, PDLIM7, PGAP4, PHF23, POLA2, POLE2, POLR1G, PPP1R14A, PRSS21, PRTFDC1, PTAFR, PTER, PTP4A3, PUS7, RAB38, RASGRP3, RFC3, RGS18, RMI2, RNF146, RNF34, SAMSN1, SART3, SCD, SELP, SHMT1, SLA2, SLC18A2, SLC25A17, SLC43A3, SLC5A6, SMIM12, SMUG1, STK38, STXBP6, SUCLG2, TARS2, THAP7, THEM6, TIPE2, TP53RK, TRMU, TSLIG3A, UBE2C, UBE2T, UBL4A, UMPS, UNC50, VAPB, WDHD1, WDR12, WDR3, WDR75, XRCC2, ZC3HC1
